Paper: PMC3299801
Source: Rummagene, which extracts columns of genes from supplementary tables. Genes are given as human symbols even where the study used another organism, and not in the table's order.

Column: pone.0033563.pdf-0-Unnamed_0
Genes (16): DPM2 GPAA1 PIGA PIGB PIGC PIGF PIGK PIGL PIGN PIGP PIGQ PIGS PIGT PIGV PIGX PIGY
